Paper: PMC6944120
Gene lists read by software from the paper's tables and supplementary files (Rummagene). Names were converted to human gene symbols, whatever the organism studied; row order is not kept.

Column: MOL2-14-105.nxml--Symbol
Caption: effect on the transcriptome of LNCaP cells was observed following mKLK14 induction with only 1**3**  Top 15 genes up‐ and downregulated upon KLK14 expression. The top 15 genes commonly identified as up‐ or downregulated in iKLK14‐LNCaP cells compared to vector‐only LNCaP cells in both FBS and CSS conditions are summarized. Indicated are: gene symbol (ID); FC; P‐value; Entrez gene nameFCIL32LCN2AOC1PDZK1IP1CCDC80RAI2PIGRMDKKCNMB4PLA2G2APLD1IL1BCFBHOXA11‐ASTMEM74BIFIT1KLK2MCM3APHYOU1KLK3MYH9SMC1ACDCP1GOLGA3GCN1L1NCOR2ATP2A2PLOD2NDUFA4L2UTRN
Genes (23): AGRN ATP5IF1 ATP6AP2 C1QTNF3 CDH1 CNBP FN1 H1-2 HMGB1 HNRNPC HUWE1 IGSF8 LAMA5 LAMB2 LAMC1 NUCB1 RANGAP1 RPS12 SDF4 SPON2 ST14 TMEM132A VTN

Column: MOL2-14-105.nxml--Accession
Genes (37): ADAM10 ALCAM ANXA5 CLSTN1 CLSTN3 DGCR2 DNM2 DSC2 DSG2 EGFL7 F2 GDF15 IGSF8 KLK14 KLK3 LAMA5 LAMB2 LAMC1 LTBP4 NCAM2 NEO1 NOTCH1 PCOLCE PCSK6 PLXNB2 PTK7 PTPRF SDC4 SEMA3C SLC39A10 SMOC2 SOD3 SPON2 ST14 STC1 TFPI TFRC

Column: MOL2-14-105.nxml--ID
Genes (29): AOC1 ATP2A2 CCDC80 CDCP1 CFB COXFA4L2 GCN1 GOLGA3 HYOU1 IFIT1 IL1B IL32 KCNMB4 KLK2 KLK3 LCN2 MCM3AP MDK MYH9 NCOR2 PDZK1IP1 PIGR PLA2G2A PLD1 PLOD2 RAI2 SMC1A TMEM74B UTRN

Column: MOL2-14-105-s006.xlsx-Supp_Table_1-Unnamed_0
Caption: quantitative reverse‐transcription quantitative PCR (RT‐PCR) (Loessner et al., 2019) using gene‐specific primer pairs (Table **S1**)  Table S1. List of primers used in RTqPCR experiments. Table S2. List of proteins identified and quantified in Pre‐TAILS analysis. Table S3. List of peptides identified and quantified in Pre‐TAILS analysis. Table S4. List of peptides identified and quantified in TAILS analysis. Table S5. List of N Termini with significant variation between secretome of LNCaP cells imKLK14 and iKLK14. Table S6. List of N Termini potentially generated by KLK14. Table S7. List of genes significantly deregulated at least in one condition in the transcriptome analysis  Click here for additional data file
Genes (15): AR CFB GPR158 IL32 KCNMB4 KLK14 KLK2 LCN2 MDK MDN1 NCOR2 PDZK1IP1 RAI2 RPL32 TMEM74B

Column: MOL2-14-105-s006.xlsx-Supp_Table_7-ID
Genes (670): ABCA5 ABCC1 ABCC4 ABCF1 ABCG1 ABHD10 ABI1 ABL1 ACADM ACSL1 ACSL3 ACTR6 ADAMTS1 ADAR ADCY6 ADD3 ADGRG6 ADH5 AFDN AKAP13 AKAP8 AKAP9 ALDH5A1 ALDOA ALDOC AMIGO2 ANKMY2 ANKRD10 ANKRD11 ANLN AOC1 AP3D1 APLN APLP2 ARCN1 ARFGEF1 ARHGAP19 ARHGAP29 ARHGEF12 ARID4B ARID5B ARL13B ARL6IP1 ARL6IP6 ASF1A ASXL1 ASXL2 ATE1 ATF7IP ATP2A2 ATP2B1 ATP2C2 ATP7A ATRX ATXN2 BAIAP2L1 BASP1 BAZ2A BCAP29 BDP1 BICD1 BMI1 BMP6 BMS1 BNIP3 BOD1L1 BPTF BRD2 BRD3 BRD4 BTBD10 C1QTNF3 C1S CA9 CALCOCO2 CALD1 CAMK2N2 CAND1 CAPZA2 CARD8 CAST CCDC112 CCDC18 CCDC25 CCDC30 CCDC80 CCDC88A CCDC88C CCL5 CCNG2 CCPG1 CCSAP CD177 CD86 CDC42BPA CDC5L CDCP1 CDH1 CDK8 CENPE CENPF CEP250 CEP350 CEP55 CEP89 CEPT1 CFAP92 CFB CGNL1 CHD2 CHD3 CHD4 CHI3L2 CHRNA2 CKAP2 CLASP2 CLDND2 CLINT1 CLIP1 CLK1 CLK4 CLSPN CLSTN1 CLUL1 CMPK1 COL3A1 COL5A2 COMMD3 COPB1 COXFA4L2 CPSF2 CRCP CREBBP CRYZ CTCF CTR9 CTSZ CWC22 CXCL10 CXCL11 CYLD CYP39A1 CYRIB DBF4 DCAF8 DCPH1 DDHD1 DDX10 DDX17 DDX23 DDX24 DEFB126 DEGS2 DHCR24 DHX16 DHX38 DHX8 DHX9 DIAPH3 DNAH6 DNAJB4 DNAJC13 DPYSL2 DRC8 DSC2 DSG2 DSP DYNC1H1 DYNC2LI1 EAPP EEF2 EFHC2 EHBP1 EIF2AK3 EIF3A EIF4G1 EIF4G3 EIF5B ELL ELOVL6 ENO1 ENOSF1 EP300 EPB41 EPB41L4B EPHA3 EPN2 ERBB2 ESF1 EXOC5 EZR FAM120A FAM135A FAM13A FAM149B1 FAM81B FAT1 FBXO3 FBXO38 FBXO4 FBXO43 FGF13 FKBP15 FKBP5 FLCN FMR1 FN1 FNBP4 FOSL2 FOXA1 FPGT FSAF1 FTSJ3 FUBP3 FUT8 FZD6 G3BP2 GAB3 GALNT3 GAN GAPVD1 GASK1B GBF1 GBP3 GCA GCN1 GET1 GIGYF2 GLYATL2 GNPDA2 GOLGA3 GOLGA4 GOLGB1 GOLIM4 GPATCH4 GPATCH8 GPR158 GRAMD2B GRIK1 GSKIP GTF3C1 GTPBP4 GUCY1A1 H2BC5 HACD1 HCFC1 HDLBP HECTD2 HERC5 HERC6 HIBADH HIF1A HIPK2 HK1 HK2 HLTF HMMR HNRNPU HOMER2 HOXA6 HOXC13 HOXC9 HPS3 HRK HSD17B11 HSPA4 HSPA5 HUWE1 HYOU1 IBTK ID3 IFI27 IFI27L2 IFI44L IFIH1 IFIT1 IFIT2 IFIT3 IFNB1 IFNGR1 IFNL1 IFNL2 IFT81 IGF2R IL1B IL32 ILF3 IMMT IMPA1 INSIG1 INTS1 IREB2 ITFG1 ITGB1 ITPR1 ITPRID2 ITSN1 IVD IWS1 KCNMB4 KCTD3 KDM1A KDM3B KDM5B KIAA0319L KIAA1671 KIDINS220 KIF14 KIF1B KIF1C KLK2 KLK3 KLK4 KMT2A KMT2E KTN1 LAMA3 LAMB2 LAMTOR3 LARP1 LARP4B LARS1 LCN2 LDHA LDLR LEF1 LIFR LMBRD1 LMNB1 LONP1 LPP LRG1 LRRC40 LRRFIP1 LRSAM1 LSG1 LTN1 LUC7L2 MACF1 MAN1A1 MAN2A1 MAP4 MAP4K3 MAP4K4 MBTD1 MCM10 MCM3AP MCUR1 MDK MDN1 METTL8 METTL9 MIA3 MICU1 MID1 MIER1 MINPP1 MKI67 MORC3 MRPL50 MRPS5 MRTFB MSANTD2 MSL3 MTM1 MTMR12 MTUS1 MXI1 MYB MYCBP2 MYH11 MYH14 MYH9 MYO5A MYO5C MYO6 MYOZ1 NAB1 NAP1L2 NAP1L3 NBL1 NBN NCKAP1 NCOA1 NCOR2 NDUFAF4 NEDD4 NEK1 NEK4 NFAT5 NFIX NFKB1 NFRKB NIPBL NIPSNAP3A NIPSNAP3B NKAIN2 NMD3 NOL8 NOLC1 NOP56 NOP58 NR2C1 NRIP1 NRP1 NSRP1 NUCKS1 NUCLEOLIN NUSAP1 OAS1 OASL OBI1 OGA OPRK1 OPTN OSBP OSBPL8 OSR2 PAM PANK3 PAPOLA PAPSS1 PARP8 PDCD11 PDRG1 PDZK1IP1 PEG3 PELI2 PFKP PHACTR2 PIGR PIWIL3 PJVK PKIB PKP3 PLA2G2A PLCB1 PLD1 PLEKHG7 PLK2 PLOD2 PMM2 PNISR PNN POLR3A POP1 PPFIBP2 PPIC PRC1 PRCC PREPL PRIMPOL PRKAR1A PRKDC PRPF39 PRPF40A PRPF8 PRRC2C PRUNE2 PSIP1 PSMD2 PSME4 PTGFR PTPN11 PUS7 RAB8B RAD51AP1 RAI2 RALBP1 RANBP3 RANBP3L RAP2C RAPGEF2 RBMX2 RCOR1 REV3L RFC1 RIF1 RLIG1 RNASE4 RNF145 RNF20 RRBP1 RRP1B RSAD2 RSL1D1 RSRC2 RUFY1 RUVBL1 RYBP SAMD9 SAP30L SART3 SAXO6 SCN2B SCP2 SCPEP1 SDAD1 SDCBP SEC16A SEC63 SEL1L3 SEMA3C SENP2 SENP7 SERPINI1 SERTAD3 SETD5 SF3B1 SH3PXD2A SH3YL1 SHOC2 SHTN1 SI SIKE1 SIRT1 SKI SLC18B1 SLC22A3 SLC35A3 SLC35F5 SLC38A6 SLC39A10 SLC39A6 SLC44A1 SLC44A3 SLC5A11 SLTM SMARCA2 SMARCA5 SMARCC2 SMC1A SMC2 SMC3 SMC4 SMCHD1 SMG1 SMIM22 SMPDL3A SNRNP200 SNRNP40 SNX14 SORD SOX9 SPATA13 SPEG SPINK2 SPIRE1 SPTAN1 SPTLC1 SQOR SREBF1 SREK1 SRRT SSX2IP STAG2 STAT1 STAU1 STIM2 STK3 STMN4 STOX1 STT3B STXBP5L SUPT16H SUPT6H SVBP TAF15 TAF2 TANK TAOK3 TASOR2 TBC1D1 TBC1D30 TBC1D4 TBC1D9 TBX3 TCERG1 TCF12 TEP1 TERF2 TGFBRAP1 TGS1 THAP10 THOC1 THOC2 THRAP3 TKT TM2D1 TMEM131 TMEM144 TMEM158 TMEM167B TMEM170A TMEM38B TMEM68 TMEM74B TMF1 TMPRSS2 TNKS2 TNRC18 TOMM70 TOP2A TOX3 TP53BP1 TPM1 TPR TRAP1 TRAPPC9 TRIM14 TRIM24 TRIM25 TRIP11 TRIP12 TRMT10A TTC33 TTN TXNDC16 TYRP1 U2SURP UBAC1 UBE2Q2 UBLCP1 UBR3 UBR4 UBR5 UBTF UCKL1 UGT2B11 UNC45A URI1 USO1 USP16 USP34 USP36 USP9Y UTRN VCL VCP VPS13A VPS29 VPS50 VWA5A VWF WAPL WASHC4 WDPCP WDR11 WDR26 WDR3 WDR44 WDR70 XAF1 YARS1 YLPM1 YTHDC1 ZBTB10 ZC3H11A ZC3H13 ZC3H7A ZCCHC7 ZDHHC13 ZDHHC23 ZKSCAN1 ZMAT1 ZNF148 ZNF480 ZNF521 ZNF638 ZNF680
